Source: Rummagene, which extracts columns of genes from supplementary tables. Genes are given as human symbols even where the study used another organism, and not in the table's order.

Genes (5): CTSA TREX1 NOTCH3 ADA2 HTRA1
Column: v1.xml-Table_1-Gene

Genes (9): SH3PXD2A PMF1-BGLAP NBEAL1 ZCCHC14 NEURL1 PDCD11 HAAO EVL C1QL1
Column: v1.xml-Table_2-Nearest_Gene

Paper: PMC6614021
